Paper: PMC3149849
Source: Rummagene, which extracts columns of genes from supplementary tables. Genes are given as human symbols even where the study used another organism, and not in the table's order.

Column: v1.xml-Table_1-Unnamed_1
Genes (36): FAAH2, ABHD6, PREP, PPME1, SCPEP1, PAFAH2, PRCP, ABHD3, PAFAH1B2, PREPL, DPP8, PARL, IAH1, ABHD10, CTSA, PNPLA8, TPP2, ACHE, ABHD17A, FASN, DAGLB, PLAU, CES2, APEH, PNPLA4, ABHD16A, LONP1, BCHE, LACTB, PAFAH1B3, ABHD2, LYPLAL1, ABHD4, ABHD12, DPP4, ABHD17B
